Gene lists read by software from the paper's tables and supplementary files (Rummagene). Names were converted to human gene symbols, whatever the organism studied; row order is not kept.

Genes (8): AKT1, BCL2, BDNF, CASP3, IL1B, IL6, INS, TNF
Column: 41537_2024_Article_504.nxml-Table_1-Gene_symbol

Paper: PMC11442674
